Paper: PMC7044323
Source: Rummagene, which extracts columns of genes from supplementary tables. Genes are given as human symbols even where the study used another organism, and not in the table's order.

Column: 41598_2020_Article_60614.nxml--Gene
Caption: Compared with the unstimulated CD4+ T cell, we identified 597 DEGs (P value< 0.0**1**)  The information about the most significantly deregulated genes (|Log2 FC| > 2 and AUC > 0.95)CENPPGGHMEA1CENPUSGK1GALNT4SLC38A5NAT1GSTM4CHEK1TMEM33CXCR6DNMT1SMC4TUBG1MRPL19CSTF2HAUS1PRPSAP1GLARFC4CENPMNFYBDERAANXA1RMC1JOSD1SCARNA21TGIF1KMT2BIL7R
Genes (30): ANXA1, CENPM, CENPP, CENPU, CHEK1, CSTF2, CXCR6, DERA, DNMT1, GALNT4, GGH, GLA, GSTM4, HAUS1, IL7R, JOSD1, KMT2B, MEA1, MRPL19, NAT1, NFYB, PRPSAP1, RFC4, RMC1, SGK1, SLC38A5, SMC4, TGIF1, TMEM33, TUBG1
